Paper: PMC13648112
Source: Rummagene, which extracts columns of genes from supplementary tables. Genes are given as human symbols even where the study used another organism, and not in the table's order.

Column: MOL2-9999-0-s001.xlsx-Sheet1-Unnamed_2
Genes (42): ARAF ARID1A ARSI BCOR CALCOCO1 CLASRP ERRFI1 EXD2 FLNB GASK1B GTPBP4 HCN1 HMG20B IARS1 IVNS1ABP IZUMO3 KCNN2 LRRC46 MAGEB18 MUCL1 NBPF11 NCAM1 NOC4L NR1I3 PDZRN4 PKHD1L1 PTEN RBM20 RBSN RRP7A SF3A2 SH2D2A SH3YL1 SLC27A5 SNTB1 TNS4 TPST2 TRMT10C UTP15 VEZT VSTM2B ZBED4
